Paper: PMC10634837
Gene lists read by software from the paper's tables and supplementary files (Rummagene). Names were converted to human gene symbols, whatever the organism studied; row order is not kept.

Column: media-2.xlsx-Supp_Table_1_-_Imputed-T_Gene; media-2.xlsx-Supp_Table_1_-_Non_imputed-T_Gene
Caption: understand why this might be the case we conducted whole-cell proteomics of mid-exponential bacteria (**Supplementary Table 1**)  Supplementary Table 1. DDA protein level LFQ analysis of M. bovis BCG Danish ΔlamH compared to WT.The Perseus processed MSfragger search results for the protein analysis of three biological replicates of strains WT and ΔlamH are provided. For each identified protein, the log2 LFQ protein values, the t-test information including the −log10(p-value), difference in the mean between the groups and if the resulting p-values is below the multiple hypothesis corrected p-value are provided. For each protein the protein score, number of peptides identified, and protein length are provided
Genes (6): KRT10, CSN1S1, KRT9, KRT2, KRT1, ALB
